Paper: PMC8678473
Source: Rummagene, which extracts columns of genes from supplementary tables. Genes are given as human symbols even where the study used another organism, and not in the table's order.

Column: DataSheet1.docx-2-Target
Caption: Click here for additional data file
Genes (14): ACE2, CASP3, ALOX5, ALB, CAT, BMP7, CDC42, ABCC1, CCL5, ACE, BRAF, BMP2, AKT1, ANXA5

Column: DataSheet1.docx-2-Target_1
Caption: Click here for additional data file
Genes (14): ELANE, FGFR2, CTSG, FGFR1, HRAS, HMOX1, GSTP1, GSTM1, EGFR, CHIT1, F2, IGF1, FHIT, IGF1R

Column: DataSheet1.docx-2-Target_2
Caption: Click here for additional data file
Genes (14): MMP12, LTF, MAPK8, JAK2, MAP2K1, LGALS3, MAPK14, IL2, MIF, MMP1, KDR, KIT, MET, MAPK1

Column: DataSheet1.docx-2-Target_3
Caption: Click here for additional data file
Genes (14): MMP9, MMP8, NOS3, MMP3, NR1H4, PLG, PDE5A, PTPN11, MMP2, NOS2, MMP7, RAF1, PPARG, RARB

Column: DataSheet1.docx-2-Target_4
Caption: Click here for additional data file
Genes (14): TNF, SELP, SMAD3, SELE, SERPINA1, SRC, TGFBR1, REN, TGFB2, TEK, RNASE3, TGFB1, STAT1, S100A9

Column: Table4.XLSX-Sheet1-GENE
Caption: Click here for additional data file
Genes (450): REN, BMP2, SELP, LGALS7, CTNNA1, HSP90AA1, ADRB1, MMP9, ADH1C, WARS1, RHOA, AKT1, ABCC1, ACE, CDA, GNPDA1, SULT2A1, HMOX1, CYP2C8, KIT, STAT1, PLEKHA4, ACHE, HAGH, SULT1E1, GLRX, CD1A, GATM, GSTM1, BRAF, CTSF, TGFB2, DUT, NR1I2, EGFR, ADK, PAH, NMNAT1, SETD7, F10, APCS, NNT, CEL, ARHGAP1, HTR2A, HNMT, OAT, MMP3, CTSS, F11, FDPS, ABO, SLC6A2, DCPS, OPRM1, CANT1, ALAD, CCL5, CALM2, ITPKA, CA5B, CSNK2A1, DDX39B, EPHX2, TGM3, FABP7, CA14, GALK1, WAS, MMP13, ACADM, STS, GM2A, ABL1, RAN, CYSLTR1, CES1, DUSP6, TGFBR1, FABP4, GSK3B, AGXT, ERI1, YARS1, CTSB, UCK2, AGTR1, TGFB1, PIM1, FECH, RND3, GSTA3, ACE2, TREM1, SHBG, S100A9, PPP1CC, DCK, PROCR, PTGS2, HMGCR, ABCG2, CDK7, BACE1, MTAP, TPSB2, HPGDS, NCOA1, REG1A, GSTA1, PTPN1, ALDH2, HSPA8, PPARA, PITPNA, CCNA2, LGALS2, MAP2K1, THRA, PPARD, UAP1, PLA2G2A, RARA, AKT2, HBA1, ALDOA, CASP3, PYGL, TTPA, MMP16, SCN5A, CELA1, NQO2, CA1, CHRM2, HSD11B2, LTF, HCK, SOD2, SELE, CASP1, IMPDH2, AKR1C3, CBS, CA5A, DRD2, GMPR2, SDS, VDR, AR, PIK3R1, CLIC1, NQO1, ATOX1, DYRK1A, TPH1, RNASE4, LYZ, PLK1, PCTP, JAK3, CA7, PIK3CG, NDST1, SEC14L2, MAOB, TK1, KAT2B, ITK, MTHFD1, LGALS3, BST1, HEXB, HADH, ANXA5, CBR1, GP1BA, DHFR, TPI1, KYAT1, GC, CRABP2, GSTP1, HPRT1, ERBB4, ESR1, FKBP1A, FGF1, ALOX5, ARG1, CHRM1, IVD, NOS1, IMPA1, MAN1B1, CYP1B1, RAB9A, MMP7, ELANE, PDE3B, GPI, ITGAL, AVPR1A, AMY1A, KCNH2, LCK, PLA2G10, RAB11A, BTK, APAF1, PTK2, FABP3, ANG, PDE5A, FGG, CDC42, HK1, CTSK, F2, BHMT, PARP1, MAPKAPK2, PPCDC, HSPA1B, ARL5A, FGFR2, FNTA, FABP6, CA9, CMA1, TYMS, GSTZ1, ADRA1A, PPP5C, GSR, TTR, HRAS, EPHB4, LDHB, NCS1, PNPO, DPP4, CA12, NR3C1, EEA1, FOLH1, FGFR1, CDK2, PTGS1, TNNC1, CTSL, PPARG, CDK5R1, GSTO1, CYP19A1, RAF1, BLVRB, GCDH, GALE, PDPK1, MMP2, OTC, PRKCQ, RAC1, DHODH, IGF1R, SYK, RARB, CDK6, DRD1, BMP7, FKBP3, SORD, LCN2, PTPN11, ADAM33, AHCY, NMNAT3, LTA4H, CLK1, TGM2, ACAT1, IMPDH1, ESR2, TAP1, ARF4, PCK1, SIRT5, GART, GLO1, GSTT2B, CYP2C9, RNASE2, XIAP, CASP7, SULT2B1, APRT, PAK5, F7, AZGP1, CLEC4M, SRM, AKR1B1, GRB2, PRSS1, CTSG, ABCC8, HAO1, AMY2A, CFD, MAPK8, MAPK12, GSTM2, RAC2, SPR, C8G, NOS3, MME, PSPH, RAB5A, ATIC, GGCX, LSS, RXRB, CA4, FCER1G, THRB, NT5M, TEK, RXRA, ADH5, DAPK1, ADRA2A, CPB1, TNK2, PDHB, CFB, PKLR, IGF1, MB, TOP1, CA6, CHRNA7, PNLIP, CRYZ, RNASE3, KIF11, MAPK14, RBP4, ARSA, PDK2, CALM3, ESRRG, RARG, HINT1, CD209, METAP2, RORA, C1S, DPEP1, MMP12, JAK2, NOS2, ISG20, BCAT2, RPS6KA3, APOA2, IL2, NME2, PNMT, AURKA, DOT1L, HBA2, ADAM17, LIPF, PLAU, PDE4D, HSP90AB1, HSD17B1, ALB, CALM1, CHEK1, SMAD3, PAK6, SERPINA1, MDM2, ARG2, PADI4, DTYMK, MAPK10, PGR, TRAPPC3, EPHA2, BIRC7, LPA, NR1H3, MET, SRC, NR3C2, HRH1, HSPA1A, ADRB2, PRKACA, MAPK1, GCK, MMP8, PLG, FHIT, TNF, GMPR, INSR, NR1H2, SULT1A1, PGF, ACP3, CCNT1, HNF4G, HSD11B1, UMPS, RHEB, NR1H4, EIF4E, ITGA2B, CSNK1G2, TRDMT1, PDE4B, PAPSS1, ME2, HDAC8, AMD1, CA2, KDR, PNP, CSK, MMP1, ARF1, RFK, RAP2A, SHMT1, AKR1C2, CHIT1, FABP5, B3GAT1, MIF, PSAP, KIF5B, AKR1C1, CAT, ZAP70, FKBP1B
